Paper: PMC7354175
Gene lists read by software from the paper's tables and supplementary files (Rummagene). Names were converted to human gene symbols, whatever the organism studied; row order is not kept.

Column: cjh-38-02-124.nxml--基因突变
Caption: 2．基因突变对地西他滨疗效的影响：109例接受地西他滨治疗的患者治疗前二代测序结果显示，突变率超过10%的基因依次为DNMT3A（15.6%）、ASXL1（14.7%）、U2AF2（13.8%）、TP53（13.8%）、TET2（11.9%）及IDH1/2（10.1%）。单因素分析各基因突变对地西他滨疗效的影响，结果见**表2**  109例接受地西他滨的患者基因突变与地西他滨疗效的单因素分析例数（%）DNMT3A突变组未突变组ASXL1U2AF2TP53TET2IDH1/2RUNX1SF3B1
Genes (7): ASXL1, DNMT3A, RUNX1, SF3B1, TET2, TP53, U2AF2
